Paper: PMC8713784
Source: Rummagene, which extracts columns of genes from supplementary tables. Genes are given as human symbols even where the study used another organism, and not in the table's order.

Column: pnas.2111920118.sd11.xlsx-Sheet1-Gene_name
Genes (17): APBB1 APOBEC3B ASF1B AURKB CDC6 CIT FOXO1 GFI1B HJURP KDM5B KEAP1 PRDM1 RNF168 SETD7 TOP2A TTK VDR

Column: pnas.2111920118.sd05.xlsx-Sheet1-Transcription_factors
Genes (16): ATF3 ATF7 BACH1 BATF IRF3 IRF4 JUNB MAFK MAX MEF2A MEF2B MEF2C PAX5 PAX8 USF2 ZEB1

Column: pnas.2111920118.sd06.xlsx-Sheet1-Factor
Genes (16): ASCL1 ATOH1 ERG ETS1 ETV1 ETV2 FLII HOXC9 MYF5 MYOD1 MYOG PAX7 PPARG RUNX2 TCF12 TWIST2

Column: pnas.2111920118.sd08.xlsx-Sheet1-Gene_name
Genes (489): AACS ABCA1 ABCB1 ABCB9 ABCC4 ABCG1 ACOX3 ACSM1 ACSM3 ACTG1 ADA2 ADAMDEC1 ADAMTS10 ADCY1 AIFM1 ALDH1L2 ALDH3B1 AMZ1 ANK3 ANKRD24 ANXA2 APBB1 APBB2 APOBEC3B APOL1 AQP3 ARHGAP18 ARHGAP23 ARHGAP31 ARHGEF11 ARL4D ARMH1 ASB2 ASF1B ASPM ATF3 ATP2B4 ATP8B2 AURKB B3GALNT2 B3GLCT B3GNT9 BCKDK BEX4 BHLHA15 BHLHE41 BIK BMP3 BMP8B BNC2 BRI3 BTG3 BUB1B C1GALT1C1 CA14 CA8 CACNA1E CADM1 CADPS CALU CANX CASP10 CASZ1 CCDC121 CCDC28A CCNA2 CCR2 CCR9 CD27 CD38 CDC20 CDC6 CDCA3 CDCA5 CDCA8 CDK11A CDT1 CELF4 CENPW CEP128 CEP68 CEP95 CEP97 CFAP20 CHAC1 CHAD CHMP7 CHN1 CHPF CHPT1 CHST12 CHST2 CIT CLEC2B CLSPN CLU CMTM3 CNIH2 CNOT8 CNTLN COCH COL18A1 COL4A4 COL4A5 CPNE5 CPOX CRTC2 CSF2RB CSNK1E CTSC CTSD CYFIP1 DAAM1 DAD1 DBF4 DCAF12 DCPS DHCR24 DHRS3 DISP2 DLG2 DLGAP5 DMXL2 DNAH12 DNAH8 DNAJB13 DRC5 DST DTL DTX4 DUSP6 E2F2 E2F7 E2F8 ECT2 EDEM3 EIF1B EIF2AK3 EMC6 ENTPD7 EPHA10 ERMN ERN1 ESAM ESR1 ESS2 ETNK2 EVC EXO1 F2R FA2H FAM161A FANCA FBN1 FCAR FFAR1 FKBP11 FN3K FNDC3B FOXO1 FZD7 GAB1 GABPB1 GAPDH GATM GFI1B GGH GLCCI1 GLDC GOLIM4 GPR15 GPRASP1 GPRC5D GPT2 GRIN2A GTSE1 GVQW3 H1-10 H1-2 H1-3 H1-4 H2AC18 H2AC20 H2AC8 H2BC18 H2BC21 H2BC5 H2BC8 HBA2 HBB HDLBP HHEX HID1 HIF1A HIP1R HIPK2 HJURP HM13 HMMR HOMER3 HPGD HRK HSF2 HSP90B1 HSPA14 HSPB1 HSPG2 HYOU1 IBTK IDE IFNGR1 IL2RA IL6R ILDR1 IMPG2 INPP4A IQGAP2 ISOC2 IST1 ITGA3 ITGB1 ITGB3 ITGB7 ITM2C JCHAIN KCNA2 KCNH8 KCNK12 KCNK6 KCNMA1 KCNN3 KCTD1 KDELR2 KDM5B KEAP1 KIF11 KIF14 KIF18B KIF21A KIF23 KIFC1 KLF6 KLF9 KLHL2 KLHL24 KLRG1 LAX1 LDLR LEPR LILRA1 LILRB4 LMAN1 LMBR1L LMBRD2 LONRF1 LRFN3 LRRC20 LRRIQ1 LTA LTK LZTS3 MAD2L1 MAGI1 MAN1A1 MANEA MAPK8IP1 MCM10 MCM4 MEI1 MELK MELTF MFAP3 MGAT4C MGLL MID1IP1 MISP3 MIXL1 MKI67 MLEC MMD MS4A6A MSANTD4 MXI1 MYB MYCBPAP MYDGF MYL5 MYL9 MYO1D MYOF MZB1 NAGA NAT1 NBEAL1 NCAPG NCAPG2 NCAPH NCEH1 NDUFV2 NFXL1 NGDN NHERF1 NLGN3 NLRP7 NME2 NOMO1 NOMO2 NOMO3 NPHP1 NRARP NSMF NT5DC2 NUDCD1 NUGGC NUP210L NXPE3 OAS1 ODAD4 OGDH OGFRL1 OLR1 OTUD7B P4HB PARPBP PBX1 PCDHGA10 PCLAF PCYOX1 PDIA4 PDIA5 PDLIM3 PDZD2 PEAK3 PELI1 PERP PHGDH PHKG1 PHLPP1 PI4K2A PIF1 PIK3CA PKHD1L1 PKMYT1 PLAAT2 PLEKHA5 PLEKHA7 PLEKHF2 PLXNC1 PMVK POLQ PPARGC1B PPIB PPM1A PPM1L PRDM1 PRDX3 PRDX4 PREB PRKCI PRR11 PRR5 PRSS16 PSAT1 PTMS PTPRG QPRT RAB3A RAB3D RACGAP1 RASIP1 RASSF6 RBM47 RCN2 RGS9 RNF168 RORB RPGRIP1L RPN2 RRBP1 RRM2 RUNX2 SAMD8 SAXO5 SBDS SCAMP5 SDC1 SDF2L1 SEC11C SEC24A SEC24D SECISBP2L SELENOS SELPLG SEMA3D SEMA3G SEMA4A SEPTIN10 SEPTIN11 SERF1B SETD7 SGSH SH3RF1 SHCBP1 SHMT1 SIAH1 SKA2 SLAMF7 SLC19A1 SLC1A5 SLC25A28 SLC25A46 SLC36A1 SLC38A10 SLC38A5 SLC39A7 SLC44A1 SLC66A3 SLC6A9 SLCO3A1 SLFN13 SMOX SND1 SNTB2 SORBS2 SORT1 SPATA31H1 SPATA7 SPATS2 SPN SREBF1 SRGN SSR3 STAM STAT1 STT3A STX11 SULT1A1 SYT1 TAPBPL TBXAS1 THUMPD2 TIMM8B TLN2 TLR7 TMEM38B TNFRSF13B TNFRSF17 TOP2A TP53BP2 TP63 TP73 TPX2 TRAM2 TRIB1 TRIM13 TSC22D3 TSHR TSPAN18 TTK TVP23C TXN TXNDC5 U2AF1L4 UBE2C UEVLD UGDH UNG UPB1 USP2 USP30 VAMP2 VDR WDR48 WDR86 WFS1 WHAMM WNT1 WWTR1 ZBP1 ZBTB38 ZNF101 ZNF211 ZNF215 ZNF219 ZNF274 ZNF639 ZNF658 ZNF821 ZWINT

Column: pnas.2111920118.sd07.xlsx-Sheet1-TSS-proximal_DMR-coupled_genes
Genes (53): ANXA7 ARHGAP31 BCL9L CARD11 CD226 CD80 CIMAP1B CNR2 CSF2RB CTSH CXCR5 DDX6 DOC2A EIF4ENIF1 FLRT1 GDPD3 GRB2 HMGCL IFI30 IKZF3 IL12RB1 IRF8 JAK1 KCNN3 LCK LDLR LY9 MADD MORF4L1 NFKBIZ PMVK PSMC3 RHOH RMI2 RUNX3 SDK1 SFI1 SH3GL1 SLAMF7 SLC12A5 SLC6A16 SNRNP35 SP110 SP140 SPRED2 TM9SF2 TMPRSS3 TNFAIP3 TNFRSF6B TNFSF14 UBE2D3 ZFP36L1 ZPBP2

Column: pnas.2111920118.sd07.xlsx-Sheet1-TSS-dital-10k_DMR-coupled_genes
Genes (41): ALDH2 BATF3 CD28 CTSH ESPN FCRL2 FOXP1 GGA3 GRAP2 IFI30 IKZF3 IL22RA2 ILF3 JAK1 KCNN3 MERTK MTRFR NLRC5 NPAS1 PDE4A PLCH2 PLEC PLEKHG5 PLXNC1 PRXL2B PTPN1 RILPL2 RUNX3 SENP7 SLC25A19 SLC6A16 SLC9A8 SP140 SYF2 TAGAP TENT4A TNFRSF14 TTC34 TYK2 ZBTB38 ZFP36L1

Column: pnas.2111920118.sd07.xlsx-Sheet1-TSS-dital-100k_DMR-coupled_genes
Genes (76): AHI1 ALDH2 ATXN1 BACH2 BATF BCAS1 BCL6 CARD11 CBLB CD40 CD5 CEP83 CLEC16A CLEC2D CXCR5 DARS1 DDX6 DYNLRB2 ELMO1 EPS15L1 ERG ETS1 FAM76B FOXP1 HAAO HECTD4 IKZF1 IL12B INAVA IRF5 JAZF1 KCNN3 LPP MAP3K14 MORF4L1 MRM1 NFKBIZ NSD1 OSBP2 PATZ1 PHACTR2 PLEK PLEKHG6 POU5F1B PRXL2B PTPN1 PTPN13 PUS10 PVALB RAPH1 RGS1 RND3 RSPH3 RUNX3 SDK1 SFI1 SH3GL1 SLAMF1 SMARCA4 SOX8 SPRED2 TAGAP TCF7 TM9SF2 TMEM39A TNFAIP8 TNIP3 TNPO3 TRAF3 TREH TUBD1 UBASH3B VMP1 ZFP36L1 ZMIZ1 ZNF438

Column: pnas.2111920118.sd04.xlsx-CD19-Hyper-DMR_assigned_genes
Genes (491): A1BG ABCC4 ABCG1 ADAM17 ADAMTS9 ADCY9 ADCYAP1 ADI1 ADNP2 ADORA2B ADSS2 AFDN AFF2 AHDC1 ALX4 AMMECR1 AMZ1 ANKRD11 APBA2 APC2 APMAP APP ARHGAP36 ARHGEF16 ARID1B ASB10 ASPSCR1 ATG4A ATP11C ATP5PF AUH AXIN2 B4GALNT3 BACH1 BAIAP2L2 BEGAIN BLID BLK BMI1 BMP8A BTBD9 BUB3 C19orf25 C1QTNF9B C2CD4D C7orf25 CACNA2D4 CACNG6 CASZ1 CATSPER4 CBLN2 CCDC102A CCDC154 CCDC180 CCDC182 CD109 CD70 CDH26 CDH4 CDH7 CDK18 CDK20 CDKN1C CDKN2A CDKN2B CDRT15L2 CENPVL3 CEP170 CEP85 CERS3 CES1 CHAT CMIP COL18A1 COL23A1 COL6A3 COLQ COPS8 COX7A2L CPSF3 CPT1C CRACR2A CREBBP CRELD1 CRTAC1 CRYBG3 CRYGD CSPG4 CST7 CT45A3 CTBP2 CTDP1 CTSV CXCR4 CXorf66 CYP2E1 CYP2F1 CYP2S1 CYYR1 D2HGDH DCSTAMP DCTD DDI1 DLGAP2 DLK1 DNAJC18 DOC2B DOK4 DPY19L3 DRAM1 DSC3 DUSP1 DUSP22 DUSP6 DYNC2H1 EDRF1 EIF5 ELFN1 ELMO2 ELOC EMB EMILIN1 ENDOD1 ENOX2 EPHB4 ERCC2 EXOC2 FAAP24 FAHD1 FAM163A FAM50A FANCF FBXL18 FBXW9 FGF17 FMN2 FOXA1 FOXD4L1 FOXD4L6 FOXK2 FOXN3 FUT9 FZD10 GABRR1 GABRR2 GATA4 GBX1 GLI3 GLO1 GNA12 GNG14 GOLGA7B GOLGA8M GPKOW GPR101 GPR26 GPRASP2 GRB7 GREM2 GRHL1 GRK1 GTF3C1 H2AC12 H2BC13 H3-7 HAAO HACE1 HDAC2 HEBP2 HIF1AN HMGB3 HMGCLL1 HMX1 HOXA5 HOXB3 HOXB4 HPF1 HRC HS3ST1 HS6ST1 HS6ST2 HTATSF1 HUS1B IAH1 IDH3G IGF2R IGFALS IKZF3 IL10 IL21R IMP3 ING5 INPP5F INTS13 IRF2BP2 IRX4 IRX6 ISM2 ITPR2 KCNC2 KCNG3 KCNK9 KCNQ1 KCNT2 KDM2B KDM4B KDM4E KDM4F KITLG KLF11 KLHL35 LAGE3 LEMD1 LGMN LIMCH1 LIN28B LIPI LMAN2 LNX2 LRP8 LRRTM2 LSG1 LZTS2 LZTS3 MACF1 MAD1L1 MAGEH1 MAGI1 MAGOH MAP3K7CL MAP4K1 MAPKAPK2 MARCKS MAT2A MBL2 MBNL3 MCAT MCMBP MEF2C MEF2D MEIS3 MELK METTL6 MFAP3L MGRN1 MMP2 MOBP MORC4 MORF4L2 MSI2 MTIF3 MTM1 MTMR8 MTNR1B MXD3 MYBPC3 MYL12B MYRIP NARS2 NAT9 NDN NDUFS6 NEFH NEMF NETO1 NEURL1B NEXMIF NFATC1 NFRKB NHERF1 NHS NHSL1 NINJ2 NKX2-2 NKX2-3 NKX2-4 NOC2L NOP56 NOTUM NPHP4 NPM2 NQO1 NRROS NTPCR NUDT16L1 NUPR2 OGDHL OGT OR1J1 OXT PARD6G PARP11 PARP8 PAX2 PAX5 PCDH15 PCDH17 PCDHA4 PCDHA5 PCDHB8 PCDHGA11 PCDHGA12 PCDHGA6 PCDHGB1 PCDHGC3 PCNX2 PDCD5 PDZD7 PHOX2B PHPT1 PHYKPL PITPNA PLCG2 PLD5 PLEKHM3 PLP2 PLSCR5 POFUT2 POTED POU3F2 PPCDC PPFIA3 PRDM1 PRDM10 PRDM16 PREP PREX1 PRMT2IP PROSER2 PRRT1B PRRT3 PRSS16 PSMD10 PTGS1 PTPRS RABL2A RAI1 RAPGEF1 RASSF4 RBAK RGMA RGPD8 RGS9 RHOU RHPN2 RIMBP2 RIN3 RIOX2 RNF187 RNF8 RP2 RPH3AL RPL10 RPS3 RSPH6A RTL8C RXFP3 RYR1 SAMD11 SERPINB6 SERPINB9 SESN3 SH2D1A SH2D6 SH3KBP1 SIL1 SIX1 SIX6 SLC12A9 SLC16A1 SLC16A8 SLC17A6 SLC22A1 SLC25A28 SLC39A9 SLC43A2 SLC45A2 SLC7A14 SLC8A2 SLITRK4 SMIM21 SORCS1 SORD SORL1 SOX1 SOX11 SOX21 SP4 SP8 SPACA7 SPAG6 SPATA24 SPI1 SPIN1 SPTLC2 SREBF1 SSR3 SSR4 SSTR1 STAG2 STPG4 STX2 SULF2 SUSD6 SYCE1 SYK SYMPK TAFA3 TARBP1 TARDBP TBC1D22B TBC1D26 TCEAL3 TCEAL4 TDRP TENM1 TENM3 TENM4 TEX13C TFF3 TFIP11 TGIF1 THOC2 THSD7B TIMM13 TIMM23B TIPARP TMC2 TMEM132D TMEM161B TMEM255A TMEM255B TMEM72 TMEM92 TMPRSS9 TMSB15A TNFAIP2 TNFSF14 TNRC18 TNRC6C TPST2 TRAPPC12 TRAPPC9 TREM1 TREML4 TRPC6 TSHZ1 TSPO TTC7A TTC8 TYW1 UBE2W UBOX5 UGGT1 UNCX UPF2 UQCC4 URI1 USP22 VMA21 WASF2 WASHC3 WDR45B WIPI2 XXYLT1 XYLT2 ZBTB18 ZBTB33 ZC3H12B ZC3H18 ZC3H6 ZC4H2 ZFP36L2 ZFPM1 ZFR2 ZIC3 ZIC4 ZNF100 ZNF12 ZNF184 ZNF316 ZNF334 ZNF33B ZNF383 ZNF429 ZNF449 ZNF536 ZNF718 ZNF732 ZNF778 ZNF875

Column: pnas.2111920118.sd04.xlsx-CD4-Hypo-DMR_assigned_genes
Genes (163): A1CF ACBD5 ACOT9 ACTG1 ADARB1 ADCY2 ADISSP AGO2 ALG13 AP3B1 ARF1 ARFGAP1 ATP5ME ATP6AP2 B4GALT2 BAHCC1 BCOR BCORL1 BTG1 C1QA CASK CASZ1 CBLB CDYL2 CELSR3 CHRAC1 CHST7 CMC2 CNTN3 COL20A1 CPT1A CROCC CTDP1 CXorf66 CYP1A1 DCN DDOST DEFB115 DISP3 DLGAP2 DOC2B DPEP1 DYNC2I1 EDA EFCC1 EN2 EPHA8 ETV6 FBXL22 FBXO2 FGF16 FLI1 FRG2C G6PD GABRQ GATA5 GLRX3 GLYAT GLYATL2 GNL3L GP9 GPCPD1 GPR101 GPR158 GRM2 GSTM5 H3-7 HERC1 HLCS HSPA12B IGSF9B IL17REL INSIG1 IRAK1 ITIH6 KCNJ1 KIF17 KLHL23 LAS1L LDHC LDOC1 LGALS9C LOC102723475 MAFF MAN2A2 MAP2 MATN1 MBL2 MRPL21 MYO3A MZB1 NBPF1 NFATC1 NSMF NTM NUP50 NXPH2 OPCML OR13G1 OR2AJ1 OR2AK2 OR2G3 PCDH19 PDE6B PEX14 PNMA3 PNPLA7 POFUT2 PRB2 PROKR2 PSMC3 PTCHD3 PTH2R PTPRU PXDC1 PYCR2 RAP1GAP RASA3 RGPD2 RNF19A RPH3AL SCML2 SGMS1 SIM2 SLC22A23 SLC25A42 SLC25A46 SLC26A6 SLC9A7 SLCO4A1 SLX9 SOX3 SPAG1 SPATA19 SPATA33 SSB STIL TBC1D25 TBC1D28 TBCA TDRP TENT4A TLE3 TLN2 TMEM14C TMEM161A TMEM184B TNFRSF6B TPM1 TSLP TTLL8 UACA UPK3A UTP14A VIPR2 WAS WDR13 WNT3A ZBTB14 ZIC3 ZNF239 ZNF485 ZNRF1

Column: pnas.2111920118.sd04.xlsx-CD4-Hyper-DMR_assigned_genes
Genes (365): ABCA2 ACYP2 ADAM19 ADAMTS17 ADAP1 ADAP2 ADGRA1 ADGRE1 ADGRL1 ADRA2C AGAP1 AGAP3 AGTR2 AIFM1 ALDH3A1 ALDH8A1 AMMECR1 ANAPC1 ANGPTL4 ANO1 APOO ARHGAP23 ARHGAP32 ARHGEF10 ASB2 ATL2 ATP6AP1 AVEN AXIN1 B3GALT6 B4GALT5 BAIAP2 BANP BARX2 BCL2L11 BEND7 BLID BPTF BRD1 BRF2 BRSK2 BSN CACNG5 CACNG6 CAMTA1 CATSPER4 CBFA2T2 CCDC12 CCDC93 CCNYL1 CCT7 CDK5R1 CDKL4 CDKN1C CECR2 CEP85 CFAP126 CFAP46 CHRNA7 CHST15 CHST7 CHSY1 CIDEB CKAP4 CLDN23 CLEC2L CLIC6 CMTM4 COL5A1 CPOX CPXM2 CRACR2A CRB2 CRELD1 CRYGD CSNK1E CTDP1 CTF1 CUL1 CYP1B1 DDO DDX11 DDX18 DENND1A DIO3 DLGAP2 DNAAF5 DNAJB6 DOCK3 DPP9 DVL1 DVL3 DYRK1A EBF4 EDARADD EFNB1 EGLN3 EGR2 ELF4 ELFN1 ELOC EML4 EMP2 EP300 EPHA8 EZH2 F11 FAAP20 FAIM FAM124A FAM171A2 FAM3A FAM53B FARS2 FBXL19 FBXO41 FCGR2A FCN2 FEM1A FGF16 FHL3 FNDC5 FOXD4L1 FOXF2 FOXK1 FXYD4 GALNT10 GALNT17 GAS6 GBX2 GCNT2 GJB1 GK GLI4 GLS GNA12 GNAS GNG13 GPR15 GPR153 GPR26 GPR39 GRK1 GRN GRWD1 GTF2H5 HCN2 HDAC2 HDGF HES3 HOMER2 HOXB3 HOXB4 HS3ST3B1 HSD17B14 HSFX4 HTR6 HTT ICMT IL13RA1 IL16 ILDR2 IPO9 IQSEC3 IRX4 KANSL1 KBTBD11 KCND3 KCNQ1 KCTD11 KHDRBS1 KIF26B KLF14 KLHL15 KLHL2 KNDC1 KPNA2 LAMP2 LCOR LGALS8 LHX6 LIPI LMF1 LMNB2 LPCAT1 LRP5 LRRC37A LTB4R LTB4R2 MAD1L1 MAMLD1 MAN2B2 MAP4K3 MARCKS MBD3L5 MCMDC2 METTL21A METTL24 MEX3B MFHAS1 MGAT5B MICALL2 MKLN1 MPND MPRIP MSANTD3 MTM1 MTRR MYOM2 MYT1L MZT2A NAB1 NAV1 NBL1 NCOA3 NDUFA8 NDUFS6 NECAB3 NELFCD NEXMIF NFATC1 NHSL2 NIPAL4 NLGN3 NOL4L NPAS3 NPTXR NRBF2 NRN1 OPN4 OTUD7A PAK1IP1 PARP11 PCCA PCDHA1 PDE10A PDGFA PDIA2 PDXP PEDS1 PEDS1-UBE2V1 PGK1 PHKA1 PIK3AP1 PIK3CB PITPNA PKDCC PLEKHF1 PLEKHM3 PLS3 PLXNA4 PMP22 POLA1 PON1 POP4 POTED PPIF PPP2R2C PRC1 PRIMA1 PRKAR1B PRKCA PRKCZ PRPF18 PRPSAP2 PRRT3 PRRX2 PSMD5 PTP4A2 PTPRJ PTPRN2 PTPRT PVALEF PXDN RAB11FIP1 RABL2A RASA3 RASGEF1A RASSF8 RCCD1 REEP3 RGPD8 RGS12 RHOU RLIM RNF135 RNF169 RNF187 RNF215 RNF4 ROPN1B RPS28 RUNX1 SDF4 SETD2 SF3A3 SGCG SGK1 SH3GL1 SLC25A18 SLC39A9 SLC43A2 SLC47A2 SLC6A12 SLC9A7 SMYD3 SNED1 SNTG2 SPATA31A6 SPRED3 SRCIN1 SRM ST7 STK11 SULF2 SUSD6 TADA1 TAF4 TBX2 TCF24 TDRP TEKT5 TENT4A TJP3 TLE5 TLNRD1 TMC3 TMEM132D TMEM18 TMEM185A TMEM255B TMEM95 TMUB1 TNIP2 TNRC6C TOLLIP TRAF3 TSLIG3C TSPYL6 TTC28 TULP4 TVP23B TXNDC5 UBASH3B UBE2W UNC13D UNC5A UNCX UNK UTS2 VAMP3 VMA21 VPS26C WAPL ZDHHC9 ZFP14 ZIC2 ZMAT2 ZMIZ1 ZMYND19 ZNF282 ZNF469 ZNF565 ZNF696 ZNF714

Column: pnas.2111920118.sd04.xlsx-CD8-Hypo-DMR_assigned_genes
Genes (187): A1CF A4GALT ACSL4 ACTB ADRB1 AIFM1 ALDH3B2 AMIGO2 AOPEP APOBEC1 ARMCX3 ARMCX6 ARRDC2 ATL2 ATP6AP2 AURKC BCOR BCORL1 BEST2 BICD1 C2CD4B CCDC89 CD163 CD7 CDC42BPG CDK5R1 CIDEA CNDP1 CNDP2 CNTNAP3B COBL COL6A3 COPS8 CPT1A CREBZF CROCC CSNK1D CT55 CTDP1 CYB5R3 DAD1 DEFB115 DIP2A DLL1 DNAJB6 DNASE2 DPM2 EEIG1 EHD1 EOLA1 ERMARD ESRRB EVI5L EVPLL EZHIP FAM120C FAM20C FANCC FOXD4L6 FREM1 FSCN1 GAL3ST1 GDI2 GLRX3 GMNC GPATCH2L GPC3 GPKOW GPR101 GRAMD1A GRB10 H3-5 HLA-DOA HLA-DPB1 HNRNPAB HNRNPLL HOOK2 HTATSF1 HUWE1 IFT140 IMPA2 IRAK1 ISL2 KANTR KCNC3 KLF13 LGALS9C LOC102723475 LRRC47 LRRC8E LSP1 LY86 LYRM4 MAP4K1 MAST1 MCUR1 MRPL21 MRPL57 MTERF4 MYADML2 MYO1D MYOM2 MZB1 NAPSA NBPF1 NEXMIF NFATC1 NHP2 NLRP2B NLRP7 NOSIP NR0B1 NUDT10 NUP50 OR4E2 OSTN OTUD7A PASK PCNT PDE9A PDIA4 PDK3 PES1 PGRMC1 PHF6 PHPT1 PIAS4 PLGLB1 PLGLB2 PLP2 PPP1R11 PPP4R4 PRDM14 PRICKLE3 PRKCH PTPRN2 RAD52 RANBP9 RCN3 RNF39 RPAP3 RPP40 RREB1 RTL8A RYR1 SAMD8 SCHIP1 SCN1B SCX SERPINA10 SGMS1 SLC25A43 SLC8B1 SLCO3A1 SLCO5A1 SMIM1 SNAPC3 SPATA31A6 ST8SIA2 SYP TASOR2 TBC1D28 TDRD1 THOC2 TLN2 TMEM121 TMEM187 TMEM204 TMEM263 TNNT3 TPCN1 TSHZ2 UNC93B1 UPK3A UTP14A VDAC2 WDR4 WDR44 WNK1 XIAP ZBTB7A ZDHHC15 ZDHHC20 ZNF217 ZNF786 ZNG1F ZXDA

Column: pnas.2111920118.sd04.xlsx-CD8-Hyper-DMR_assigned_genes
Genes (168): ADAM17 ADGRE1 ADI1 ALDH8A1 AMIGO2 ANG ANKRD53 ARAF ARHGEF9 ATP5MC3 BAIAP2 BTN1A1 C17orf113 C7orf25 CATSPERZ CDK20 CEP76 CHST7 CILP2 CLPS CLPSL1 CNTNAP3B COG6 COL5A1 CYP2E1 CYP4V2 DDI1 DGKD DHX58 DLGAP2 DUS1L DUSP22 DYNC2H1 EDDM3A EFNB1 EGFL7 EGR2 ELFN1 EMC10 ERGIC2 EXOC4 FAM199X FAM53B FAR2 FBLN1 FBRSL1 FCN2 FNDC1 FOXI3 FOXO1 G6PD GABRD GCNT2 GLI3 GNG13 HADHA HADHB HIC1 HLA-DQA1 HLA-DRB1 HMGN4 HOXA5 HTATSF1 IAH1 IGF2BP3 IGSF9B IPO9 IRF2BP2 JAM3 KLHL12 KLHL40 KLKB1 L3MBTL1 LHPP LIPI LMF1 LPAR6 LRCOL1 LRGUK LYST MAD1L1 MAFF MAOA MBD3L5 MEIS2 MICALL2 MMP17 MRGBP MYBPC2 NAV1 NDUFAF6 NID1 NOTCH1 NPY NRBF2 NTSR1 OR2W1 OR4F16 OR4F29 OR4M2B PCARE PCDH19 PLEKHF2 PLP2 POLR3K PON1 POTED PPARA PPP1R2C PQBP1 PRCD PRDM15 PRICKLE3 PRKCZ PRMT2 PSMA8 PSMD5 PTPN2 PVALEF RB1 RGPD8 RHOU RIBC2 RIPK4 RNF187 RP2 RPAP3 SFSWAP SGK1 SGK2 SLC25A5 SMAD5 SOD2 SORD SPATA31A6 SPATA31E1 SPIN1 SPMIP9 SPPL2B SQLE SRR ST6GALNAC2 STK31 SYCE1 TDRP TGFBI TIMM17B TIMM8A TMEM184B TMPRSS9 TNFRSF9 TOMM20 TRA2A TRAPPC12 TRIP6 TSPAN14 UNCX USP40 UTS2 VMA21 WASHC5 WDR43 WNT7B ZNF100 ZNF311 ZNF41 ZNF429 ZNG1F

Column: pnas.2111920118.sd04.xlsx-CD14-Hypo-DMR_assigned_genes
Genes (238): ABCB11 ACAA1 ACADM ACTG1 ADGRE5 ADGRL1 AIRE AKR1D1 AP4E1 APLN ARGLU1 ASIC2 ATP5ME ATP6AP2 B3GAT1 BAHCC1 BCDIN3D BCL7A BCOR BLM BPNT2 BTAF1 C1GALT1C1 C3 CALCR CAP2 CD40 CD9 CDH22 CDRT15L2 CELSR1 CFAP126 CFAP251 CHID1 CHRNE CHST7 CIDEA CKS2 CLK4 CNTN3 COMP COTL1 CPEB3 CROCC CRTC1 CT45A3 CYP2W1 CYP46A1 DDX43 DIO3 DLEC1 DLGAP2 DMTN DNAJB5 DNAJB6 DNASE1 DNASE2 DOCK10 DOCK11 DSEL DUX4 EBF3 EMC10 EML6 EPHA2 EPHB2 ETV3 EXD3 EYA1 FAM110B FAM131C FAM8A1 FBRSL1 FCGR2A FCRL5 FGF16 FKBP9 FLNA FMO5 FOXD4L4 FOXS1 FREM1 FRG1 FRG2 FRG2C FSTL3 FURIN G6PC2 GABRE GALNT2 GALNT9 GFPT2 GLRX3 GNAS GOLGA8J GPD2 GPR146 GSX2 HGH1 HHIPL1 HS6ST2 HSPB1 ID4 IL17REL IMPA2 KBTBD11 KBTBD2 KDM1A KLF13 LOC102723475 LOXL1 MAGEE1 MAPK15 MAPK9 MAST1 MATN4 MATR3 MBNL3 MBOAT1 MBP MDH2 MEAK7 MED9 MGMT MID1IP1 MINK1 MPPE1 MSC MUC20 MUC4 MYBPC2 MYO1G MYOM2 NALF2 NBPF1 NDUFA13 NEDD4 NELFCD NHS NIPA1 NLRP7 NPEPL1 NR4A2 NRARP NT5M NTAN1 NUDT18 NYAP2 OLIG1 OLIG2 OPCML OR13G1 OR2AJ1 OR2AK2 OR2G3 OR2V2 OR4N4 PCDH19 PCSK1N PDE6B PDE9A PDGFRA PDLIM4 PDXDC1 PEG3 PGBD5 PPARA PREX1 PRKAB2 PRKCH PRSS57 PTPRE PURB RBPJL RFX7 RNF19A RS1 RTL1 SACK1H SETDB1 SHC3 SLC16A1 SLC22A4 SLC7A5 SLITRK2 SMAD5 SNAPC3 SORL1 SPACA3 SPAG1 SPATA19 SPTBN1 STEAP1 STOML1 SULF2 TAFA3 TDRP TFAP2A TGFBI THOC2 TIPE3 TJP1 TKTL1 TMEM121 TNFRSF6B TNFSF14 TOP3B TRAP1 TRIM24 TRIM7 TRIML2 TRMU TRPM1 TRPM2 TSC22D3 TSPAN4 TSSK6 TTLL8 USP22 VCP VPREB1 VPS50 VWF WDR4 WDR97 WNT7B ZBTB44 ZFAND4 ZFP42 ZFP92 ZIM2 ZNF236 ZNF275 ZNF354A ZNF449 ZNF658 ZNF789 ZXDA

Column: pnas.2111920118.sd04.xlsx-CD14-Hyper-DMR_assigned_genes
Genes (253): ACSL4 ACTA1 ADGRD1 ADI1 AGTR2 AGXT AK7 AKAP8 ALPI ANK2 ANKMY2 ANXA2 ANXA2R AP5Z1 ARHGAP32 ARHGAP36 ARL6 ASPG ASRGL1 ATM ATP11A BAIAP2 BARX2 BASP1 BLOC1S4 BRD4 C11orf65 CAMK2D CATSPER4 CAV1 CCDC154 CCSAP CD248 CDC42EP5 CDK11B CDK13 CDKL4 CDKN1C CEP68 CEP85 CGNL1 CISD1 CLEC16A COBL COCH COL5A1 CRB2 CTDP1 CTU1 CUX2 CYP20A1 DAGLB DCTD DEFB115 DGKQ DTX1 ECE1 ECEL1 EGR2 ELL ENG EPHA6 EVI5L FARP2 FBL FCN2 FLT4 FOXB1 FOXD4L5 FPGS GABRQ GIPC3 GK GMEB1 GNAS GRB10 GTF2I GTF2IRD1 GTPBP4 GXYLT1 HDAC4 HM13 HMG20B HSPB1 ID1 IDI2 IFNAR2 IGSF1 IPO9 IQSEC3 IRAK1 ISM2 ISYNA1 ITGB6 JADE3 KCNMB1 KCNQ1 KCNRG KDM4B KIAA0232 KLF4 KLK14 KRAS LCOR LENG8 LHX6 LIMS2 LIPI LMNTD1 LPAR6 LRRC8E LYPD3 MAP4K3 MBL2 MCF2L MCTP2 MDH2 MEST MET MMP23B MPLKIP MRPL57 MTERF4 MTRR MYO10 MYOM2 MYT1L NACC2 NAP1L5 NAV1 NBDY NBPF11 NBPF3 NDUFA8 NELFCD NFATC1 NPEPL1 NR4A3 NRBF2 NUDT16L1 NUP210L OLIG1 OR13H1 PAGE2 PAPOLA PAPOLB PARVB PARVG PAX7 PBDC1 PDE10A PDZRN4 PGR PHETA1 PHKA1 PIK3AP1 PKP3 PLA2R1 PLS3 POMGNT2 POTED POTEF PPIAL4G PPIF PRKAG2 PSMC4 PSMD11 PTPRS PVALEF PXDN QTGAL RAB28 RAB33A RAB6C RAC1 RAP1GDS1 RAP2C RASAL1 RB1 RDX REPS2 RGMA RHEB RHOU RIN1 RNASEH2B RNF187 RTP5 SCFD1 SCGB1A1 SCGB3A1 SCML2 SEC61B SELENOP SFSWAP SFT2D3 SGCG SIGIRR SLC1A4 SLC39A9 SLC6A12 SNED1 SNRK SNURF SNX9 SOCS1 SOSTDC1 SPATA31A1 SPATA31A6 SPIN3 SPTLC2 STK26 STRBP STX6 SUSD6 SYN1 TAB3 TAS1R2 TBCD TBL1XR1 TCF12 TDRD9 TEKT4 TENM3 TEX101 TM4SF19 TMEM175 TNFRSF1B TRAPPC12 TRPC6 TWIST2 UBAC1 UBE2D1 UQCC4 UQCRFS1 VPS13D WDR12 WDR45 XPR1 ZC3H12C ZDHHC14 ZDHHC20 ZMAT1 ZMIZ1 ZNF100 ZNF236 ZNF429 ZNF516 ZNF658 ZNF660 ZNF714 ZNF750 ZNG1E
